Paper: PMC11579779
Gene lists read by software from the paper's tables and supplementary files (Rummagene). Names were converted to human gene symbols, whatever the organism studied; row order is not kept.

Column: ao4c07295.nxml-Table_2-TCGA_database
Genes (10): BUB1 BUB1B CCNB1 CCNB2 CDC20 CDK1 CENPF DLGAP5 KIF11 PLK1

Column: ao4c07295.nxml-Table_2-Unnamed_5
Genes (10): BUB1 BUB1B CCNA2 CCNB1 CCNB2 CDC20 CDK1 DLGAP5 KIF11 PLK1

Column: ao4c07295.nxml-Table_3-Protein
Genes (7): BUB1 CCNB1 CCNB2 CDC20 DLGAP5 KIF11 PLK1
